Source: Rummagene, which extracts columns of genes from supplementary tables. Genes are given as human symbols even where the study used another organism, and not in the table's order.

Genes (10): ATP5PF, F10, F11, F12, F2, F3, F5, F7, F8, F9
Column: Datasheet2.docx-0-Function

Paper: PMC13617033
